Paper: PMC9597470 (part 2 of 11)
Gene lists read by software from the paper's tables and supplementary files (Rummagene). Names were converted to human gene symbols, whatever the organism studied; row order is not kept.

Column: Table_4.XLSX-ASD-related_risk-Unnamed_101
Caption: (Voineagu et al., 2011; Werling et al., 2016; Figure 2A, Supplementary Figure 3, and **Supplementary Table 4**)  Click here for additional data file
Genes (8): ABCA10, ADAMTS1, CUL3, DLL1, FSCN1, NF1, PTK2B, TAGLN3

Column: Table_4.XLSX-ASD-related_risk-Unnamed_102
Caption: (Voineagu et al., 2011; Werling et al., 2016; Figure 2A, Supplementary Figure 3, and **Supplementary Table 4**)  Click here for additional data file
Genes (8): ABCA13, ACTB, BBOX1, CUL7, DVL3, GALNT17, NFIX, PREPL

Column: Table_4.XLSX-ASD-related_risk-Unnamed_103
Caption: (Voineagu et al., 2011; Werling et al., 2016; Figure 2A, Supplementary Figure 3, and **Supplementary Table 4**)  Click here for additional data file
Genes (8): ABCA7, ACSL5, BAZ2A, CYLC2, EPHB2, IDH3B, NHS, SLC25A12

Column: Table_4.XLSX-ASD-related_risk-Unnamed_104
Caption: (Voineagu et al., 2011; Werling et al., 2016; Figure 2A, Supplementary Figure 3, and **Supplementary Table 4**)  Click here for additional data file
Genes (8): ACE, ATP2B2, CYBRD1, CYP11B1, FARP1, NIPA1, PEX14, PLXNA2

Column: Table_4.XLSX-ASD-related_risk-Unnamed_105
Caption: (Voineagu et al., 2011; Werling et al., 2016; Figure 2A, Supplementary Figure 3, and **Supplementary Table 4**)  Click here for additional data file
Genes (8): ACHE, DAPP1, EPM2AIP1, GIGYF2, NIPBL, PTPRT, RAP1GAP, TNFRSF1A

Column: Table_4.XLSX-ASD-related_risk-Unnamed_106
Caption: (Voineagu et al., 2011; Werling et al., 2016; Figure 2A, Supplementary Figure 3, and **Supplementary Table 4**)  Click here for additional data file
Genes (8): ADA, ANXA6, DDX3X, GTF3C1, H1-2, NLGN3, NOP53, TSPYL2

Column: Table_4.XLSX-ASD-related_risk-Unnamed_107
Caption: (Voineagu et al., 2011; Werling et al., 2016; Figure 2A, Supplementary Figure 3, and **Supplementary Table 4**)  Click here for additional data file
Genes (8): ADARB1, DDX53, FNDC4, GOPC, MAP2, NLGN4X, SPRYD3, ZC3HAV1

Column: Table_4.XLSX-ASD-related_risk-Unnamed_108
Caption: (Voineagu et al., 2011; Werling et al., 2016; Figure 2A, Supplementary Figure 3, and **Supplementary Table 4**)  Click here for additional data file
Genes (8): ADCY3, AMPH, CYP2E1, DEAF1, IGSF3, NRXN1, RAP1B, VAMP1

Column: Table_4.XLSX-ASD-related_risk-Unnamed_109
Caption: (Voineagu et al., 2011; Werling et al., 2016; Figure 2A, Supplementary Figure 3, and **Supplementary Table 4**)  Click here for additional data file
Genes (8): ADK, DENR, GNB1, IGFBP6, ILF2, NRXN2, UQCRC1, YES1

Column: Table_4.XLSX-ASD-related_risk-Unnamed_110
Caption: (Voineagu et al., 2011; Werling et al., 2016; Figure 2A, Supplementary Figure 3, and **Supplementary Table 4**)  Click here for additional data file
Genes (8): ACTR1B, BCL7B, CHRNA7, CIC, DHCR7, IQGAP2, ITGA6, NSD1

Column: Table_4.XLSX-ASD-related_risk-Unnamed_111
Caption: (Voineagu et al., 2011; Werling et al., 2016; Figure 2A, Supplementary Figure 3, and **Supplementary Table 4**)  Click here for additional data file
Genes (8): CNKSR2, DIP2A, ELAVL4, L1CAM, MYL12A, NTF3, OGDHL, SLC4A4

Column: Table_4.XLSX-ASD-related_risk-Unnamed_112
Caption: (Voineagu et al., 2011; Werling et al., 2016; Figure 2A, Supplementary Figure 3, and **Supplementary Table 4**)  Click here for additional data file
Genes (8): CNR1, DISC1, LIG3, LRFN2, MPP1, NTF4, SMARCA2, UBE2L6

Column: Table_4.XLSX-ASD-related_risk-Unnamed_113
Caption: (Voineagu et al., 2011; Werling et al., 2016; Figure 2A, Supplementary Figure 3, and **Supplementary Table 4**)  Click here for additional data file
Genes (8): DDX3X, DLGAP2, DLGAP4, GALNT9, LGI3, LRP6, OCRL, SERPING1

Column: Table_4.XLSX-ASD-related_risk-Unnamed_114
Caption: (Voineagu et al., 2011; Werling et al., 2016; Figure 2A, Supplementary Figure 3, and **Supplementary Table 4**)  Click here for additional data file
Genes (8): DHCR7, DLX2, ICE2, IGSF9B, OPHN1, OXR1, PODXL, SCG5

Column: Table_4.XLSX-ASD-related_risk-Unnamed_115
Caption: (Voineagu et al., 2011; Werling et al., 2016; Figure 2A, Supplementary Figure 3, and **Supplementary Table 4**)  Click here for additional data file
Genes (8): AHI1, DLX6, DRD3, GSK3B, HYLS1, NFIA, NFKBIZ, OTX1

Column: Table_4.XLSX-ASD-related_risk-Unnamed_116
Caption: (Voineagu et al., 2011; Werling et al., 2016; Figure 2A, Supplementary Figure 3, and **Supplementary Table 4**)  Click here for additional data file
Genes (8): DMD, ELP4, NFIB, OXTR, PLCD1, PPME1, SCAMP5, TRPM3

Column: Table_4.XLSX-ASD-related_risk-Unnamed_117
Caption: (Voineagu et al., 2011; Werling et al., 2016; Figure 2A, Supplementary Figure 3, and **Supplementary Table 4**)  Click here for additional data file
Genes (8): ADORA3, DMPK, DOP1A, GNAI3, OSBPL8, PAFAH1B1, PNMA6A, STX1A

Column: Table_4.XLSX-ASD-related_risk-Unnamed_118
Caption: (Voineagu et al., 2011; Werling et al., 2016; Figure 2A, Supplementary Figure 3, and **Supplementary Table 4**)  Click here for additional data file
Genes (8): ADRB2, C1orf162, DMXL2, ELAPOR1, HARS1, KAT6A, PAH, PPM1D

Column: Table_4.XLSX-ASD-related_risk-Unnamed_119
Caption: (Voineagu et al., 2011; Werling et al., 2016; Figure 2A, Supplementary Figure 3, and **Supplementary Table 4**)  Click here for additional data file
Genes (8): AGAP1, CELSR2, DNER, ENO2, PCDH19, RHOC, RNF38, ULK2

Column: Table_4.XLSX-ASD-related_risk-Unnamed_120
Caption: (Voineagu et al., 2011; Werling et al., 2016; Figure 2A, Supplementary Figure 3, and **Supplementary Table 4**)  Click here for additional data file
Genes (8): AGAP2, DIRAS1, DNMT3A, NRAS, PDS5B, PITX1, SKIDA1, SLC6A17

Column: Table_4.XLSX-ASD-related_risk-Unnamed_121
Caption: (Voineagu et al., 2011; Werling et al., 2016; Figure 2A, Supplementary Figure 3, and **Supplementary Table 4**)  Click here for additional data file
Genes (8): ABCG4, AGMO, ATP1A1, DOCK1, FAT1, HEBP2, POGZ, SPAST

Column: Table_4.XLSX-ASD-related_risk-Unnamed_122
Caption: (Voineagu et al., 2011; Werling et al., 2016; Figure 2A, Supplementary Figure 3, and **Supplementary Table 4**)  Click here for additional data file
Genes (8): AGO1, ANKRD34A, DPP10, NCOA1, PNMA3, POMGNT1, SUFU, TSPO

Column: Table_4.XLSX-ASD-related_risk-Unnamed_123
Caption: (Voineagu et al., 2011; Werling et al., 2016; Figure 2A, Supplementary Figure 3, and **Supplementary Table 4**)  Click here for additional data file
Genes (8): AGTR2, CCDC25, DPP4, EPHB6, KIF3C, PLTP, PQBP1, TMEM39B

Column: Table_4.XLSX-ASD-related_risk-Unnamed_124
Caption: (Voineagu et al., 2011; Werling et al., 2016; Figure 2A, Supplementary Figure 3, and **Supplementary Table 4**)  Click here for additional data file
Genes (8): AHDC1, AHI1, CD68, DPP6, MAST2, ME3, PRKX, RO60

Column: Table_4.XLSX-ASD-related_risk-Unnamed_125
Caption: (Voineagu et al., 2011; Werling et al., 2016; Figure 2A, Supplementary Figure 3, and **Supplementary Table 4**)  Click here for additional data file
Genes (8): ABCB9, AKAP9, DPYD, FAT2, H2AC20, PTEN, SULT4A1, UPF3B

Column: Table_4.XLSX-ASD-related_risk-Unnamed_126
Caption: (Voineagu et al., 2011; Werling et al., 2016; Figure 2A, Supplementary Figure 3, and **Supplementary Table 4**)  Click here for additional data file
Genes (7): ALOX5AP, ATP1B2, DRD3, HUWE1, PTPN11, SLC12A5, ZNF614

Column: Table_4.XLSX-ASD-related_risk-Unnamed_127
Caption: (Voineagu et al., 2011; Werling et al., 2016; Figure 2A, Supplementary Figure 3, and **Supplementary Table 4**)  Click here for additional data file
Genes (7): AMBRA1, CAT, CDH22, DSCAM, GNAO1, RAB39B, ZWILCH

Column: Table_4.XLSX-ASD-related_risk-Unnamed_128
Caption: (Voineagu et al., 2011; Werling et al., 2016; Figure 2A, Supplementary Figure 3, and **Supplementary Table 4**)  Click here for additional data file
Genes (7): ADD1, AUTS2, DST, MCL1, MUC5B, RAI1, SV2A

Column: Table_4.XLSX-ASD-related_risk-Unnamed_129
Caption: (Voineagu et al., 2011; Werling et al., 2016; Figure 2A, Supplementary Figure 3, and **Supplementary Table 4**)  Click here for additional data file
Genes (7): BBS4, DUSP15, ETNK2, GNAS, KMT2C, RAPGEF4, TTC38

Column: Table_4.XLSX-ASD-related_risk-Unnamed_130
Caption: (Voineagu et al., 2011; Werling et al., 2016; Figure 2A, Supplementary Figure 3, and **Supplementary Table 4**)  Click here for additional data file
Genes (7): BCL11A, DOCK9, DVL3, INTS11, MFRP, RAB29, RBFOX1

Column: Table_4.XLSX-ASD-related_risk-Unnamed_131
Caption: (Voineagu et al., 2011; Werling et al., 2016; Figure 2A, Supplementary Figure 3, and **Supplementary Table 4**)  Click here for additional data file
Genes (7): BRAF, CAMK1G, DOCK3, DYDC1, FSTL1, MYO1E, RELN

Column: Table_4.XLSX-ASD-related_risk-Unnamed_132
Caption: (Voineagu et al., 2011; Werling et al., 2016; Figure 2A, Supplementary Figure 3, and **Supplementary Table 4**)  Click here for additional data file
Genes (7): CIC, DYDC2, DZANK1, NR3C2, PRKCE, RIMS3, RNF114

Column: Table_4.XLSX-ASD-related_risk-Unnamed_133
Caption: (Voineagu et al., 2011; Werling et al., 2016; Figure 2A, Supplementary Figure 3, and **Supplementary Table 4**)  Click here for additional data file
Genes (7): CEBPB, CNTNAP2, DYRK1A, GCN1, PTK7, RNF135, SERTAD4

Column: Table_4.XLSX-ASD-related_risk-Unnamed_134
Caption: (Voineagu et al., 2011; Werling et al., 2016; Figure 2A, Supplementary Figure 3, and **Supplementary Table 4**)  Click here for additional data file
Genes (7): ACACB, CNTNAP2, CNTNAP4, EFR3A, RPE65, RPH3A, S100A10

Column: Table_4.XLSX-ASD-related_risk-Unnamed_135
Caption: (Voineagu et al., 2011; Werling et al., 2016; Figure 2A, Supplementary Figure 3, and **Supplementary Table 4**)  Click here for additional data file
Genes (7): AMPD1, DDX24, DHPS, EHMT1, EPAS1, NAXD, RPGRIP1L

Column: Table_4.XLSX-ASD-related_risk-Unnamed_136
Caption: (Voineagu et al., 2011; Werling et al., 2016; Figure 2A, Supplementary Figure 3, and **Supplementary Table 4**)  Click here for additional data file
Genes (7): AMT, ATP6V1E1, DNAH5, EIF3G, RPL10, STRN4, TYMP

Column: Table_4.XLSX-ASD-related_risk-Unnamed_137
Caption: (Voineagu et al., 2011; Werling et al., 2016; Figure 2A, Supplementary Figure 3, and **Supplementary Table 4**)  Click here for additional data file
Genes (7): ANK2, CDK2AP2, EIF4E, ESRRG, FBH1, PITPNM2, RPS6KA3

Column: Table_4.XLSX-ASD-related_risk-Unnamed_138
Caption: (Voineagu et al., 2011; Werling et al., 2016; Figure 2A, Supplementary Figure 3, and **Supplementary Table 4**)  Click here for additional data file
Genes (7): ANXA1, EDNRB, ELAVL2, GIMAP8, LMO7, RAPGEF4, SATB2

Column: Table_4.XLSX-ASD-related_risk-Unnamed_139
Caption: (Voineagu et al., 2011; Werling et al., 2016; Figure 2A, Supplementary Figure 3, and **Supplementary Table 4**)  Click here for additional data file
Genes (7): APBA2, ELAVL3, IL10RB, INTS6, JPH4, MAPK8IP2, SBF1

Column: Table_4.XLSX-ASD-related_risk-Unnamed_140
Caption: (Voineagu et al., 2011; Werling et al., 2016; Figure 2A, Supplementary Figure 3, and **Supplementary Table 4**)  Click here for additional data file
Genes (7): APBB1, CALR, ELP4, IRF2BPL, MYCBP2, SCN1A, SLC22A17

Column: Table_4.XLSX-ASD-related_risk-Unnamed_141
Caption: (Voineagu et al., 2011; Werling et al., 2016; Figure 2A, Supplementary Figure 3, and **Supplementary Table 4**)  Click here for additional data file
Genes (7): APH1A, DPYSL2, EN2, LRFN2, RNF41, SCN2A, TP53BP2

Column: Table_4.XLSX-ASD-related_risk-Unnamed_142
Caption: (Voineagu et al., 2011; Werling et al., 2016; Figure 2A, Supplementary Figure 3, and **Supplementary Table 4**)  Click here for additional data file
Genes (7): APP, EP300, HIVEP1, LRP2, MARK1, SEMA5A, STAT3

Column: Table_4.XLSX-ASD-related_risk-Unnamed_143
Caption: (Voineagu et al., 2011; Werling et al., 2016; Figure 2A, Supplementary Figure 3, and **Supplementary Table 4**)  Click here for additional data file
Genes (7): AR, EP400, GSTP1, HSP90AB1, MDN1, SEZ6L2, VAMP2

Column: Table_4.XLSX-ASD-related_risk-Unnamed_144
Caption: (Voineagu et al., 2011; Werling et al., 2016; Figure 2A, Supplementary Figure 3, and **Supplementary Table 4**)  Click here for additional data file
Genes (6): ARHGAP15, EPC2, FARSA, FBXL19, RAB3IL1, SGSH

Column: Table_4.XLSX-ASD-related_risk-Unnamed_145
Caption: (Voineagu et al., 2011; Werling et al., 2016; Figure 2A, Supplementary Figure 3, and **Supplementary Table 4**)  Click here for additional data file
Genes (7): ARHGAP33, CNIH4, ERBIN, HCN2, MTUS1, OBI1, SHANK2

Column: Table_4.XLSX-ASD-related_risk-Unnamed_146
Caption: (Voineagu et al., 2011; Werling et al., 2016; Figure 2A, Supplementary Figure 3, and **Supplementary Table 4**)  Click here for additional data file
Genes (7): ARHGAP5, ARVCF, ASAP3, ERG, NOTCH1, SHANK3, SLITRK5

Column: Table_4.XLSX-ASD-related_risk-Unnamed_147
Caption: (Voineagu et al., 2011; Werling et al., 2016; Figure 2A, Supplementary Figure 3, and **Supplementary Table 4**)  Click here for additional data file
Genes (7): ARHGEF10, CLDN5, ERMN, KLHL22, NDEL1, NUAK1, SLC22A9

Column: Table_4.XLSX-ASD-related_risk-Unnamed_148
Caption: (Voineagu et al., 2011; Werling et al., 2016; Figure 2A, Supplementary Figure 3, and **Supplementary Table 4**)  Click here for additional data file
Genes (7): ASPM, CABIN1, CABP1, ESR2, OR10Z1, PARP14, SLC25A12

Column: Table_4.XLSX-ASD-related_risk-Unnamed_149
Caption: (Voineagu et al., 2011; Werling et al., 2016; Figure 2A, Supplementary Figure 3, and **Supplementary Table 4**)  Click here for additional data file
Genes (7): ATP6V0A1, CNTNAP5, ESRRB, MAPK1, PDCD1, SLC6A4, TIPARP

Column: Table_4.XLSX-ASD-related_risk-Unnamed_150
Caption: (Voineagu et al., 2011; Werling et al., 2016; Figure 2A, Supplementary Figure 3, and **Supplementary Table 4**)  Click here for additional data file
Genes (7): CS, ETFB, EXOC6B, PNPLA7, PPP6R2, RAB31, SLC6A8

Column: Table_4.XLSX-ASD-related_risk-Unnamed_151
Caption: (Voineagu et al., 2011; Werling et al., 2016; Figure 2A, Supplementary Figure 3, and **Supplementary Table 4**)  Click here for additional data file
Genes (7): ASS1, EPHX1, EXT1, PPP2R5D, RTL10, SBF1, SLC9A6

Column: Table_4.XLSX-ASD-related_risk-Unnamed_152
Caption: (Voineagu et al., 2011; Werling et al., 2016; Figure 2A, Supplementary Figure 3, and **Supplementary Table 4**)  Click here for additional data file
Genes (7): AP1B1, ATG7, CFLAR, FABP5, RANBP2, REEP1, SLCO1C1

Column: Table_4.XLSX-ASD-related_risk-Unnamed_153
Caption: (Voineagu et al., 2011; Werling et al., 2016; Figure 2A, Supplementary Figure 3, and **Supplementary Table 4**)  Click here for additional data file
Genes (7): ATP10A, BTG1, CIBAR2, RP1L1, ST8SIA2, SYNGR1, TUBG1

Column: Table_4.XLSX-ASD-related_risk-Unnamed_154
Caption: (Voineagu et al., 2011; Werling et al., 2016; Figure 2A, Supplementary Figure 3, and **Supplementary Table 4**)  Click here for additional data file
Genes (7): ATP2B2, CACNA1I, CNTNAP1, FBN1, ITPKB, KMT5B, SCUBE2

Column: Table_4.XLSX-ASD-related_risk-Unnamed_155
Caption: (Voineagu et al., 2011; Werling et al., 2016; Figure 2A, Supplementary Figure 3, and **Supplementary Table 4**)  Click here for additional data file
Genes (7): ATP6V0A2, C12orf43, COMT, FBXO33, STARD9, TBR1, TNRC6B

Column: Table_4.XLSX-ASD-related_risk-Unnamed_156
Caption: (Voineagu et al., 2011; Werling et al., 2016; Figure 2A, Supplementary Figure 3, and **Supplementary Table 4**)  Click here for additional data file
Genes (7): ATP8A1, EP300, FBXO40, SASH1, SNAP47, TBL1XR1, TBX1

Column: Table_4.XLSX-ASD-related_risk-Unnamed_157
Caption: (Voineagu et al., 2011; Werling et al., 2016; Figure 2A, Supplementary Figure 3, and **Supplementary Table 4**)  Click here for additional data file
Genes (7): APOE, ATRNL1, FEZF2, TECTA, TMEM169, TRIO, ZC3H7B

Column: Table_4.XLSX-ASD-related_risk-Unnamed_158
Caption: (Voineagu et al., 2011; Werling et al., 2016; Figure 2A, Supplementary Figure 3, and **Supplementary Table 4**)  Click here for additional data file
Genes (7): AARSD1, ACO2, AHNAK, ATXN7, FHIT, TERF2, TSC1

Column: Table_4.XLSX-ASD-related_risk-Unnamed_159
Caption: (Voineagu et al., 2011; Werling et al., 2016; Figure 2A, Supplementary Figure 3, and **Supplementary Table 4**)  Click here for additional data file
Genes (7): ASCC2, AVP, FMR1, PGBD5, TLK2, TRIM9, TSC2

Column: Table_4.XLSX-ASD-related_risk-Unnamed_160
Caption: (Voineagu et al., 2011; Werling et al., 2016; Figure 2A, Supplementary Figure 3, and **Supplementary Table 4**)  Click here for additional data file
Genes (7): AVPR1B, DICER1, FOXP1, PI4KA, RAB34, TSPAN4, TTN

Column: Table_4.XLSX-ASD-related_risk-Unnamed_161
Caption: (Voineagu et al., 2011; Werling et al., 2016; Figure 2A, Supplementary Figure 3, and **Supplementary Table 4**)  Click here for additional data file
Genes (7): AZGP1, FOXP2, PCNX1, RUNDC1, SELENON, TUBA1A, UNC80

Column: Table_4.XLSX-ASD-related_risk-Unnamed_162
Caption: (Voineagu et al., 2011; Werling et al., 2016; Figure 2A, Supplementary Figure 3, and **Supplementary Table 4**)  Click here for additional data file
Genes (7): BAIAP2, BST2, CHD8, FRK, RNMT, TUBGCP5, URB1

Column: Table_4.XLSX-ASD-related_risk-Unnamed_163
Caption: (Voineagu et al., 2011; Werling et al., 2016; Figure 2A, Supplementary Figure 3, and **Supplementary Table 4**)  Click here for additional data file
Genes (7): AGT, BAZ2B, GABRA4, GABRD, SEC23A, UBE3A, USP45

Column: Table_4.XLSX-ASD-related_risk-Unnamed_164
Caption: (Voineagu et al., 2011; Werling et al., 2016; Figure 2A, Supplementary Figure 3, and **Supplementary Table 4**)  Click here for additional data file
Genes (7): BCL2, CDH18, GABRB3, TRPC4AP, UPF3B, ZFHX3, ZIC2

Column: Table_4.XLSX-ASD-related_risk-Unnamed_165
Caption: (Voineagu et al., 2011; Werling et al., 2016; Figure 2A, Supplementary Figure 3, and **Supplementary Table 4**)  Click here for additional data file
Genes (7): ACOX2, ADNP, BDNF, FAM89A, GALNT13, RTN2, UPP2

Column: Table_4.XLSX-ASD-related_risk-Unnamed_166
Caption: (Voineagu et al., 2011; Werling et al., 2016; Figure 2A, Supplementary Figure 3, and **Supplementary Table 4**)  Click here for additional data file
Genes (7): ADAM33, BIRC6, DIDO1, GALNT14, RPS19, UNC13A, VIP

Column: Table_4.XLSX-ASD-related_risk-Unnamed_167
Caption: (Voineagu et al., 2011; Werling et al., 2016; Figure 2A, Supplementary Figure 3, and **Supplementary Table 4**)  Click here for additional data file
Genes (7): ADAMTS9, BRINP1, EEF1A2, GAS2, IFI35, MAP1S, VPS13B

Column: Table_4.XLSX-ASD-related_risk-Unnamed_168
Caption: (Voineagu et al., 2011; Werling et al., 2016; Figure 2A, Supplementary Figure 3, and **Supplementary Table 4**)  Click here for additional data file
Genes (7): ADCY9, C15orf62, CDH12, GATM, SNPH, VIM, YWHAE

Column: Table_4.XLSX-ASD-related_risk-Unnamed_169
Caption: (Voineagu et al., 2011; Werling et al., 2016; Figure 2A, Supplementary Figure 3, and **Supplementary Table 4**)  Click here for additional data file
Genes (6): AFM, DIPK2A, GIGYF1, LPIN2, PKNOX2, RIN2

Column: Table_4.XLSX-ASD-related_risk-Unnamed_170
Caption: (Voineagu et al., 2011; Werling et al., 2016; Figure 2A, Supplementary Figure 3, and **Supplementary Table 4**)  Click here for additional data file
Genes (6): AMBP, BICDL1, FAM133A, GIGYF2, MIB1, ROM1

Column: Table_4.XLSX-ASD-related_risk-Unnamed_171
Caption: (Voineagu et al., 2011; Werling et al., 2016; Figure 2A, Supplementary Figure 3, and **Supplementary Table 4**)  Click here for additional data file
Genes (6): AMOTL1, C4B, GLIS1, KLC1, MVP, WDR13

Column: Table_4.XLSX-ASD-related_risk-Unnamed_172
Caption: (Voineagu et al., 2011; Werling et al., 2016; Figure 2A, Supplementary Figure 3, and **Supplementary Table 4**)  Click here for additional data file
Genes (6): ANKFN1, CA6, CDK16, GLO1, LNX1, TLN1

Column: Table_4.XLSX-ASD-related_risk-Unnamed_173
Caption: (Voineagu et al., 2011; Werling et al., 2016; Figure 2A, Supplementary Figure 3, and **Supplementary Table 4**)  Click here for additional data file
Genes (6): ANO5, ARHGEF7, CACNA1D, GNB1L, PIEZO1, RAI1

Column: Table_4.XLSX-ASD-related_risk-Unnamed_174
Caption: (Voineagu et al., 2011; Werling et al., 2016; Figure 2A, Supplementary Figure 3, and **Supplementary Table 4**)  Click here for additional data file
Genes (6): ANO9, CACNA1E, GPC6, GPR137B, LGALS8, NDRG4

Column: Table_4.XLSX-ASD-related_risk-Unnamed_175
Caption: (Voineagu et al., 2011; Werling et al., 2016; Figure 2A, Supplementary Figure 3, and **Supplementary Table 4**)  Click here for additional data file
Genes (6): ARHGAP30, CACNA1F, GPHN, INTS5, NXT1, SMPD3

Column: Table_4.XLSX-ASD-related_risk-Unnamed_176
Caption: (Voineagu et al., 2011; Werling et al., 2016; Figure 2A, Supplementary Figure 3, and **Supplementary Table 4**)  Click here for additional data file
Genes (6): ARHGAP5, CACNA1G, GPR37, NAPB, SDF2L1, TSC2

Column: Table_4.XLSX-ASD-related_risk-Unnamed_177
Caption: (Voineagu et al., 2011; Werling et al., 2016; Figure 2A, Supplementary Figure 3, and **Supplementary Table 4**)  Click here for additional data file
Genes (6): ALS2, ASAH2, CACNA1I, CHST3, GPR85, HERC1

Column: Table_4.XLSX-ASD-related_risk-Unnamed_178
Caption: (Voineagu et al., 2011; Werling et al., 2016; Figure 2A, Supplementary Figure 3, and **Supplementary Table 4**)  Click here for additional data file
Genes (6): ATP10D, CACNA2D3, COL4A1, GPX1, INPP5J, ZNF106

Column: Table_4.XLSX-ASD-related_risk-Unnamed_179
Caption: (Voineagu et al., 2011; Werling et al., 2016; Figure 2A, Supplementary Figure 3, and **Supplementary Table 4**)  Click here for additional data file
Genes (6): B4GALNT1, CADM2, DMXL2, GRID2, SYNDIG1, TMBIM1

Column: Table_4.XLSX-ASD-related_risk-Unnamed_180
Caption: (Voineagu et al., 2011; Werling et al., 2016; Figure 2A, Supplementary Figure 3, and **Supplementary Table 4**)  Click here for additional data file
Genes (6): ANKRD29, BNIP1, CAMK4, GRIK2, S100A8, UBR5

Column: Table_4.XLSX-ASD-related_risk-Unnamed_181
Caption: (Voineagu et al., 2011; Werling et al., 2016; Figure 2A, Supplementary Figure 3, and **Supplementary Table 4**)  Click here for additional data file
Genes (6): BRF2, CAPN12, GRIK5, RGS7, S100A16, TUBB4A

Column: Table_4.XLSX-ASD-related_risk-Unnamed_182
Caption: (Voineagu et al., 2011; Werling et al., 2016; Figure 2A, Supplementary Figure 3, and **Supplementary Table 4**)  Click here for additional data file
Genes (6): BST2, CAPRIN1, DOT1L, ENTPD6, GRIN1, RPS2

Column: Table_4.XLSX-ASD-related_risk-Unnamed_183
Caption: (Voineagu et al., 2011; Werling et al., 2016; Figure 2A, Supplementary Figure 3, and **Supplementary Table 4**)  Click here for additional data file
Genes (6): BTBD9, CARD11, CARHSP1, CLIP3, GRIN2A, SLC17A7

Column: Table_4.XLSX-ASD-related_risk-Unnamed_184
Caption: (Voineagu et al., 2011; Werling et al., 2016; Figure 2A, Supplementary Figure 3, and **Supplementary Table 4**)  Click here for additional data file
Genes (6): BTN1A1, CD81, GOLM2, GRIN2B, PNKD, PPP6R1

Column: Table_4.XLSX-ASD-related_risk-Unnamed_185
Caption: (Voineagu et al., 2011; Werling et al., 2016; Figure 2A, Supplementary Figure 3, and **Supplementary Table 4**)  Click here for additional data file
Genes (6): C10orf90, CBLN1, DDIT4, GRIP1, MYPOP, PLD3

Column: Table_4.XLSX-ASD-related_risk-Unnamed_186
Caption: (Voineagu et al., 2011; Werling et al., 2016; Figure 2A, Supplementary Figure 3, and **Supplementary Table 4**)  Click here for additional data file
Genes (6): C11orf24, CCDC88C, CLIP3, CYP4F11, GRM7, LRRN4CL

Column: Table_4.XLSX-ASD-related_risk-Unnamed_187
Caption: (Voineagu et al., 2011; Werling et al., 2016; Figure 2A, Supplementary Figure 3, and **Supplementary Table 4**)  Click here for additional data file
Genes (6): APLP1, BSCL2, CCDC91, GSTM1, METTL26, SLC39A1

Column: Table_4.XLSX-ASD-related_risk-Unnamed_188
Caption: (Voineagu et al., 2011; Werling et al., 2016; Figure 2A, Supplementary Figure 3, and **Supplementary Table 4**)  Click here for additional data file
Genes (6): CCT4, CFAP410, GTF2I, HNRNPUL1, MAPK1, RPLP1

Column: Table_4.XLSX-ASD-related_risk-Unnamed_189
Caption: (Voineagu et al., 2011; Werling et al., 2016; Figure 2A, Supplementary Figure 3, and **Supplementary Table 4**)  Click here for additional data file
Genes (6): ATP1A3, CACNA2D3, CD276, GUCY1A2, PANK4, TMEM179B

Column: Table_4.XLSX-ASD-related_risk-Unnamed_190
Caption: (Voineagu et al., 2011; Werling et al., 2016; Figure 2A, Supplementary Figure 3, and **Supplementary Table 4**)  Click here for additional data file
Genes (6): AQP4, CAPN8, CD44, CUL3, HCN1, PTPRS

Column: Table_4.XLSX-ASD-related_risk-Unnamed_191
Caption: (Voineagu et al., 2011; Werling et al., 2016; Figure 2A, Supplementary Figure 3, and **Supplementary Table 4**)  Click here for additional data file
Genes (6): CC2D1A, CD99L2, HDAC4, PISD, PPP2R1A, RPS27

Column: Table_4.XLSX-ASD-related_risk-Unnamed_192
Caption: (Voineagu et al., 2011; Werling et al., 2016; Figure 2A, Supplementary Figure 3, and **Supplementary Table 4**)  Click here for additional data file
Genes (6): CCDC171, CDC42BPB, DHDDS, HECW2, SLC39A12, TNPO2

Column: Table_4.XLSX-ASD-related_risk-Unnamed_193
Caption: (Voineagu et al., 2011; Werling et al., 2016; Figure 2A, Supplementary Figure 3, and **Supplementary Table 4**)  Click here for additional data file
Genes (6): CCDC66, CDH10, DEPDC5, HEPACAM, MAST1, RDH10

Column: Table_4.XLSX-ASD-related_risk-Unnamed_194
Caption: (Voineagu et al., 2011; Werling et al., 2016; Figure 2A, Supplementary Figure 3, and **Supplementary Table 4**)  Click here for additional data file
Genes (6): ACOX2, CCDC87, CDH22, CRTC1, DOC2A, HERC2

Column: Table_4.XLSX-ASD-related_risk-Unnamed_195
Caption: (Voineagu et al., 2011; Werling et al., 2016; Figure 2A, Supplementary Figure 3, and **Supplementary Table 4**)  Click here for additional data file
Genes (6): CCPG1, CDH8, FKBP8, HLA-A, IDH1, TMEM59L

Column: Table_4.XLSX-ASD-related_risk-Unnamed_196
Caption: (Voineagu et al., 2011; Werling et al., 2016; Figure 2A, Supplementary Figure 3, and **Supplementary Table 4**)  Click here for additional data file
Genes (6): ACRV1, CDAN1, CDH9, GRIK5, HLA-B, YAP1

Column: Table_4.XLSX-ASD-related_risk-Unnamed_197
Caption: (Voineagu et al., 2011; Werling et al., 2016; Figure 2A, Supplementary Figure 3, and **Supplementary Table 4**)  Click here for additional data file
Genes (6): ADORA2B, CDC23, CECR2, HMGN1, SIPA1L3, SLITRK3

Column: Table_4.XLSX-ASD-related_risk-Unnamed_198
Caption: (Voineagu et al., 2011; Werling et al., 2016; Figure 2A, Supplementary Figure 3, and **Supplementary Table 4**)  Click here for additional data file
Genes (6): CELF6, CMPK2, FAM107A, HOMER1, NKRF, OGDH

Column: Table_4.XLSX-ASD-related_risk-Unnamed_199
Caption: (Voineagu et al., 2011; Werling et al., 2016; Figure 2A, Supplementary Figure 3, and **Supplementary Table 4**)  Click here for additional data file
Genes (6): ADAP1, AP2S1, CEP135, COL25A1, HOXA1, SHC1

Column: Table_4.XLSX-ASD-related_risk-Unnamed_200
Caption: (Voineagu et al., 2011; Werling et al., 2016; Figure 2A, Supplementary Figure 3, and **Supplementary Table 4**)  Click here for additional data file
Genes (6): CEP41, CHN2, COL5A3, HRAS, PSAT1, SAE1

Column: Table_4.XLSX-ASD-related_risk-Unnamed_201
Caption: (Voineagu et al., 2011; Werling et al., 2016; Figure 2A, Supplementary Figure 3, and **Supplementary Table 4**)  Click here for additional data file
Genes (6): CAV1, CGNL1, COBL, COL6A6, HS3ST5, RAB9B

Column: Table_4.XLSX-ASD-related_risk-Unnamed_202
Caption: (Voineagu et al., 2011; Werling et al., 2016; Figure 2A, Supplementary Figure 3, and **Supplementary Table 4**)  Click here for additional data file
Genes (6): CACNB1, CHD5, CPD, DNM1, HSD11B1, MAPRE1

Column: Table_4.XLSX-ASD-related_risk-Unnamed_203
Caption: (Voineagu et al., 2011; Werling et al., 2016; Figure 2A, Supplementary Figure 3, and **Supplementary Table 4**)  Click here for additional data file
Genes (6): ATP6V0E1, B4GALT6, CHMP1A, CSMD2, HTR1B, NCS1

Column: Table_4.XLSX-ASD-related_risk-Unnamed_204
Caption: (Voineagu et al., 2011; Werling et al., 2016; Figure 2A, Supplementary Figure 3, and **Supplementary Table 4**)  Click here for additional data file
Genes (6): CHRM3, CTNNA3, HTR3A, KCNT1, SLC3A2, STAU2

Column: Table_4.XLSX-ASD-related_risk-Unnamed_205
Caption: (Voineagu et al., 2011; Werling et al., 2016; Figure 2A, Supplementary Figure 3, and **Supplementary Table 4**)  Click here for additional data file
Genes (6): CHRNB3, CUBN, HTR3C, RAPGEF1, SCARA3, STAC2
